Paper: PMC3468675
Gene lists read by software from the paper's tables and supplementary files (Rummagene). Names were converted to human gene symbols, whatever the organism studied; row order is not kept.

Column: 12192_2012_347_MOESM1_ESM.docx-0-Gene_name
Caption: We then tested whether the nuclear HSF**1**  (DOCX 277 kb)
Genes (71): ABHD1, ADAM12, ADAMTS13, ADRA1B, ALDH1L2, AMT, AREG, ARHGEF2, ARRDC4, ASNS, ATF3, C19orf18, C22orf23, CALCB, CCDC191, CCT6B, CEBPB, CEBPG, CFAP53, CFAP70, CHEK1, CHGB, CIRBP, DDIT3, DEMA1, DNAI4, DUSP26, ELAC1, FBXO4, FCGBP, FUT1, GDAP1L1, GDF15, GGACT, HFM1, IDNK, IL23A, INHBA, JDP2, KLF10, LPXN, LRRIQ1, NIBAN1, NIPAL2, NUPR1, ODAD4, OGT, PCK2, PLEKHG4, POPDC2, PPP1R15A, PRIM1, RAB39B, RAPGEF3, RBKS, RCBTB2, RWDD2B, S100P, SAMD13, SAPCD1, SH3BGR, SLC7A11, SMPX, SYTL1, TAC1, TRIB3, TSLP, TXNIP, ZC3H6, ZNF33B, ZNF688

Column: 12192_2012_Article_347.nxml--Gene_name
Caption: cells expressing HSF1 K80Q or dnHSF1. We identified the amino acid responsive genes in HEK29**3**  Changes in transcript levels of “canonical” amino acid responsive genes upon expression of dnHSF1 or HSF1 K80QGene nameASNSATF3CEBPBCEBPGDDIT3KLF10TRIB3
Genes (8): EFHB, HSPA1A, IDI1, IFIT1, INSIG1, LDLR, MSMO1, TBX18

Column: 12192_2012_Article_347.nxml--Fold_change
Genes (7): ASNS, ATF3, CEBPB, CEBPG, DDIT3, KLF10, TRIB3
